Paper: PMC13564083
Gene lists read by software from the paper's tables and supplementary files (Rummagene). Names were converted to human gene symbols, whatever the organism studied; row order is not kept.

Column: jciinsight-11-206012-s162.xlsx-Fig_6D-Target
Genes (5): BRCC3, GAPDH, NUDT16L1, TADA3, TAF5
